Gene lists read by software from the paper's tables and supplementary files (Rummagene). Names were converted to human gene symbols, whatever the organism studied; row order is not kept.

Genes (858): USP33 SLC5A12 GPD1 PRKAB2 CAV1 SMAD6 TEKT3 PCDH9 ZAN PRXL2B RGS7 AGBL2 UQCR11 HTR1A GRTP1 SLC16A12 GLMP CTNND2 MAP3K3 GRIP2 FAM13A SLC25A32 CYCS MFSD1 RCAN2 MIB1 FER DTNB CBS SYK EYA1 CYP3A4 GNAO1 RHOB ADCY9 MPEG1 GNPTAB MT-ND5 RELCH NLGN4X MT-CO1 GRIN1 GRAMD1B LGSN MFSD11 PAK4 NSUN7 RNF167 CNGA3 MYO7A PIK3CB SCYL2 MYH7 ARHGAP15 GPT2 DNAI7 SLC1A2 LATS1 MAP3K6 CPNE5 BCHE CCDC169 CRHR1 RGS6 DDX5 COL6A6 SLC2A5 SMTN YARS1 DUSP10 CAT BRS3 PGLYRP3 TNS2 SLC5A7 ATP1A1 TMBIM6 TTN ANXA7 CDS2 TMEM196 LIMK1 ANKRD2 ATP2B2 BEST3 PDE2A SLC17A5 CLINT1 TNS1 ATP2A2 SEMA4A STOX1 CTSD TRIM9 IGSF10 KIRREL3 NANOS1 ATP6V1A ATP2B4 RASL10B CTNNA1 PLCG1 OTX1 RIPOR1 NTSR2 GRIN2A SLIT2 EPB41L3 ACLY GRIA1 WDR81 RGS20 PFKM GRIN3A DNAH10 PALS1 TIMP2 RHPN2 BOC FGD4 PTH2R ZDHHC7 KCNH5 DHX8 EPN2 RALGAPA2 RAP1B PRDM8 RIMS2 B3GALT5 CDKL1 CYP2U1 OXR1 TLL1 CDH6 A1CF ITSN1 FLOT1 PRKCA PPP1R16B TALDO1 ATP13A3 PSAP NMRAL1 RILPL1 DPP7 CHRNB3 STARD10 LDB3 DYRK2 KIF13A DLG3 ARRB1 RASGRF1 ATP6V0C ATP8A1 GCNT3 FTH1 ADTRP SLC16A14 ARHGAP5 CTSF RCBTB2 RAB4B GYS1 CLSTN1 ITGA7 ZNF732 RAB3C FRRS1 FAT1 PPAT TUT7 FLNB RAB11A RASD2 GRIA4 STX7 RGS3 ZNF808 DLGAP4 PLXDC1 TRAF6 CPA6 PRDM5 MADD ARHGAP23 FARP1 KANK4 MYH10 SLC39A1 KCNT1 CPE CLCA4 SEMA5B HIPK2 CAMK1 TRAF3 CTSB TSPAN9 DYSF STXBP1 RBMS1 FBXO36 RAB7A SLC6A6 LAMA2 PCDHGA7 FNIP2 SPMIP1 ARAP2 PLCXD3 TPPP3 TRIM5 ITGA8 SIX2 FZD5 MAPK14 SLC5A1 ASAH2 PCSK2 NPR1 TSPAN6 PDE11A PRKG2 TTC39B ARPP19 KCNH1 PLXNA1 CAMSAP2 PRKG1 TNNI2 SARM1 MEX3B RNF11 ANO4 SYT1 ACTN2 CALM1 SCNN1G R3HDML SCGN UNC5D ICAM5 PGLYRP2 MAP2 PPP3R2 SLC44A2 ROR1 SHANK3 GUK1 PYGM OXSR1 GRHPR RPS6KB2 INPP1 GABBR1 SCG5 CELSR3 SLC37A3 USP2 ANKK1 SYDE2 FST TRPC4 ARRB2 GABRB2 CCR1 ATP6V0D1 STON2 RDH13 SMARCA2 CAPN9 ABHD4 MEIS2 ATP6V1E1 TBC1D10B PAM ANK3 TSTD1 PITPNB IKBIP PRC1 CLTC OPN4 GTF2B SERINC3 MYRIP NME1 CAPN5 ALDOA CYFIP2 FLOT2 NLGN4Y SLC13A1 RGS17 QDPR LINGO4 DUSP6 PRDX2 MSI2 RIN2 TF KIAA0825 CHDH PLCL2 ARHGAP39 BEST1 PDCD6 BIRC3 PCDHA8 PCDH1 AGBL5 SLC6A3 STK17A ADAM10 ABR TRIM65 AHCYL2 MAP3K15 ULK4 LYST PCDHGB1 PRKACB STOM HCN1 CALCRL PLCB1 GRN ANK2 CROCC KIF12 CNTNAP2 UNK THADA SLC26A5 DLX1 PPP1R3B SQOR TAGAP PPP1R9B PCDH18 ASIC1 MT-CYB ROCK1 CHRNA3 CTSS ATP2B1 INAFM2 GALNT12 AFDN HMCN1 ECE2 ERBB4 APLP2 GHSR STK33 HPS4 SMPDL3B SLC16A9 SP9 PC MAP3K2 GPR4 GPX4 AP1B1 KCNQ1 ATG9A PRDM15 UNC5C PHACTR4 EPB41L5 ITPR1 CD163 RAC1 TRHR ANK1 SLC22A7 STK3 RAB32 TGFBI DRD3 SLC18A2 ATP9B NOS1AP SOBP STXBP5 WDR1 GLRB CLEC3A ENO1 DDR2 PRCP YWHAE GUCY1B1 CORIN QKI ATG101 IQSEC1 TIPE1 ADD1 LRIT2 ETV4 PACSIN2 HMBS SLC23A2 SLC38A7 SLC38A9 DCLK1 QRFPR ABHD3 PROKR2 CDC42BPA ANKRD6 PIKFYVE TSPAN3 DOK7 BIRC6 GALNT1 MPDZ UBE3C KANK1 KLF2 PLEKHH2 FHL3 NPHS1 LRBA SLC2A3 ATP2B3 PAH STIM2 FOXA3 INPP4B PCDH11Y CCDC88A VPS35 CHRM1 DGKI LRMDA HEATR5B HTR2A MXRA5 PPP3CA KCNQ4 INPP5K GARNL3 SLC36A1 DRD4 KCNN1 COQ3 CYGB ACTG1 PGBD4 ADGRB2 CDK14 SLC4A4 CHL1 GPRIN1 STARD9 SYN2 KCNK18 HHAT DSP PCK1 OPCML TTBK1 PLCB4 MTM1 MIEN1 TRPC7 PITPNM3 UBE2D3 CLIP4 LRRC4B KCNC1 OVOL2 TAAR2 C2CD2 CDIPT NGEF TLN2 KLC1 CRIM1 CHRM3 HS3ST5 PI4KA DYNLT2B NRSN1 TMEM268 DENND1C CLCN7 MDH1 MAOB PTH1R TMEM165 CELSR1 NBEAL1 NCALD MTAP CLASP1 SRPK2 DPYD PGD LRRC70 TUBA3D ZNF714 UMOD PCYT1B USH2A HOOK3 GIPC1 SH3RF1 RGR TGFB1I1 SCARB2 KCNC2 MEGF6 RBPMS ETNPPL ARHGAP44 CDC42 SLC28A3 LAMP1 SCAMP1 ZBED11 L3HYPDH CSMD1 AVIL SYNE1 FGD2 MYCBP2 QRICH2 SNX14 ZFYVE26 TRIM2 TRAF2 PKD1L2 PDE4C SPATA18 SDCBP RAB11B PCDH19 KY ARHGAP35 GOT1 ZDHHC24 NEK9 GABARAP ANKRD44 PLA2G6 COTL1 SYTL3 ESPN LNX2 STIM1 ATP6V1H ARHGAP20 TSPOAP1 DCT SZRD1 PTPRD CYP2J2 SFI1 CDH23 KCNH8 TENT5A GAA MMADHC KCNN3 NF1 DAGLA ACTR2 GPR139 TUBB4B SLC25A23 ARIH1 LOXL3 VAMP2 HCN4 SNX13 USP3 SLCO1B3 COL21A1 INPPL1 DST AGPAT3 KCNMB3 DOC2B HINT3 CNP DLG2 CFAP97D1 PTK7 HYKK CD63 ABLIM1 ZNFX1 SLC8A3 GLRA3 MFN2 LRP1B PANX2 SLC47A2 FBXO32 GNAQ NPDC1 WBP2 GPR137B GVQW3 SLC4A10 BIRC2 GALC NIM1K ATP1B1 BSG GAB1 TMPRSS15 MYO6 ASIC2 PCK2 MIB2 TPTE2 PNPLA2 RAB14 TRPC5 SLC39A10 GNB4 AMD1 GAS2L1 ACE CAPN15 PLSCR1 PPP1R13B RAB4A DOK5 MSI1 CRISP2 MEIS3 PLXNB2 KIF27 ELOA FOXL1 SDHAF4 EZR CACNA1H B4GALT2 CSRP2 SEC14L2 MT-CO2 TMEM184B FRK SLC18A3 ATP7A GRID1 PHLDB2 NOTCH4 PKD1L3 CLSTN3 PLS3 PPP2R3C AJM1 MAGI2 KIF26A BAIAP3 SLC5A3 TRPM3 HUNK ANAPC4 MYH9 SLC43A3 PRKACA ELAVL1 VAC14 PI15 NRXN1 LIMD2 KTN1 SLC60A2 CD109 LACTB CETN3 FGFR2 TRAF4 YBX3 SLC60A1 MYLK SHISAL2B TP53BP2 SYTL5 ITPKB ALOX12B DLL1 PROM2 AGRN GMIP BACE1 ERC1 SYT11 LHFPL2 KIF21A PLXDC2 APP PDE4D PDZRN4 PGAM2 AMN1 NUAK2 SHANK2 SLC52A3 CTSV KIDINS220 SLC13A2 B4GALT3 NEO1 GLG1 DLG1 MCC SNX24 B3GLCT PCYT2 CPNE9 TMEM41B SNAP25 STK36 ROBO1 ARMC9 EHMT2 FRMD5 CHAT EPB41L2 EPS8 CALML5 HPGDS PPT1 PAK2 MYH2 CUBN LRRCC1 RAPGEF4 NMUR2 WDR13 UBA52 ARFIP2 PARD3 SLC9A1 PRSS12 ABCC2 CPNE8 GLIPR2 TACR2 KCND1 XRRA1 GNG7 SPTLC2 ACBD3 ENPEP HCRTR1 PHYHD1 SPTBN1 MRC2 FGFRL1 AP3M1 NOTCH1 TPH1 DYDC2 FAT4 DAPK1 SLC66A2 MYL1 TPM3 ARHGAP8 ALDH7A1 SETMAR A2ML1 CDK5R1 HTR2B PDE1C NOL4L PTPRQ CTNNB1 SNAP91 DYNLL1 CLIC4 PKM SLC4A11 KCTD16 DOK3 WDFY3 ATP6V0A1 PTPRN2 SLC13A3 PDE1B STK26 NOTCH3 CLSTN2 LRFN4 B3GALNT1 ABCD1 CTSL KCNMA1 LGR6 TG DYNLL2 CEP350 CHRNA6 DDC TNRC18 CDC50B SFRP2 FAAH SPDEF NOTCH2 CLEC4G GAPDH EEF2K NID2 RRAD CTRL ASIC4 LIN7B USH1G KIAA0513 SYTL4 LTBP1 UGCG FBN2 SPPL2B ENO3 INPP5A SLC12A5 SLC6A19 VIM CADPS ABCC1 PRKCI CMPK1 OSBPL2 RAPGEF2 CHRM4 CNTN2 SLC12A4 ASIC5 PCDH11X TSPAN7 BOK TSHR TNIK DNAH3 FKRP SYNGR2 MAP3K1 NPR2 MELTF NCAM1 MYO5A CHRNA4 DMD NDRG4
Column: NIHMS2170797-supplement-3.xlsx-DE_Eye_vs_All_Other_Cells-human_gene

Paper: PMC13322009
